Paper: PMC9224233
Source: Rummagene, which extracts columns of genes from supplementary tables. Genes are given as human symbols even where the study used another organism, and not in the table's order.

Column: ijms-23-06497.nxml--HSP70_Isoform; ijms-23-06497.nxml--Unnamed_0
Caption: was measured between the three groups regarding the abundance of the different HSP70 isoforms (**Table 4**)  Comparison of the abundance of HSP70 isoforms between astheno-teratozoospermic, normozoospermic and teratozoospermic samplesHSPA1AHSPA1LHSPA2HSPA4HSPA4LHSPA5HSPA8HSPA9
Genes (8): HSPA1A HSPA2 HSPA4L HSPA4 HSPA5 HSPA8 HSPA1L HSPA9
